Paper: PMC6116196
Source: Rummagene, which extracts columns of genes from supplementary tables. Genes are given as human symbols even where the study used another organism, and not in the table's order.

Column: toxins-10-00311.nxml--F9_H078-01_vs
Caption: BoNT/F and exhibits between 91.6% and 69.0% identity to the published BoNT/F subtypes F1–F8 (**Table 1**)  Amino-acid identity comparisons of botulinum neurotoxin (BoNT)/F9 and other F subtypesSubtypeF1F2F3F4F5F6F7F8H (FA, HA)
Genes (6): F2, F3, F7, F8, F5, ATP5PF
